Paper: PMC12093799
Gene lists read by software from the paper's tables and supplementary files (Rummagene). Names were converted to human gene symbols, whatever the organism studied; row order is not kept.

Column: 41927_2025_509_MOESM3_ESM.docx-0-Supplementary_Table_S1_ID_numbers_and_targets_of_all_antibodies_n_380_used_in_this_study_as_well_as_four_controls_1; 41927_2025_509_MOESM4_ESM.docx-0-Unnamed_1
Genes (37): CCR6, CERS2, CD40, CERS5, ACER2, C9, APOA1, ATP5F1A, CRISP3, B4GALT5, CD163, CHIT1, CERS6, CCL5, C8G, CMA1, CERS1, APOC3, CHI3L1, AGER, A2M, CPA3, APOA4, CD55, B4GALT6, APOE, C1QB, ADCY2, CCL23, ACER1, CERS4, CERS3, CCL11, ARFGAP1, ANXA2, APOH, CFI

Column: 41927_2025_509_MOESM3_ESM.docx-0-Supplementary_Table_S1_ID_numbers_and_targets_of_all_antibodies_n_380_used_in_this_study_as_well_as_four_controls_4; 41927_2025_509_MOESM4_ESM.docx-0-Unnamed_4
Genes (33): EPX, DLG2, HSP90B1, CRISP3, HRG, GBA1, CX3CL1, ELANE, GAP43, DEGS1, IL12B, IL1B, FKBP5, GSTP1, GATA3, FGA, HPGDS, IL17RA, CSF2, IL12A, F7, IL17RB, IL17A, HMGCR, IFNG, GZMB, IL10, IL10RA, FETUB, IGF2, FGL2, IL13, ECM1

Column: 41927_2025_509_MOESM3_ESM.docx-0-Supplementary_Table_S1_ID_numbers_and_targets_of_all_antibodies_n_380_used_in_this_study_as_well_as_four_controls_7; 41927_2025_509_MOESM4_ESM.docx-0-Unnamed_7
Genes (34): MAP2K3, IL3, LRRN4, MOCOS, IL4, MRPL43, LEP, LPA, MMP10, IRF8, IL33, MMP1, MAGI1, IL5, MDC1, IL6, MPO, IRF5, ISG15, MGP, IL26, KRT1, IL1R2, MMP9, MS4A15, MMP7, IL2RA, INS, IL33R, KITLG, NAPSA, KIT, KCNB2, IL25

Column: 41927_2025_509_MOESM3_ESM.docx-0-Supplementary_Table_S1_ID_numbers_and_targets_of_all_antibodies_n_380_used_in_this_study_as_well_as_four_controls_10; 41927_2025_509_MOESM4_ESM.docx-0-Unnamed_10
Genes (37): PDGFB, SLC11A1, SFTPD, NCOA2, SGMS1, NOS2, SERPINA3, SCGB1A1, SFTPC, SELP, RETNLB, PTGS1, PSORS1C2, RGS18, RNASE3, SFTPB, OLR1, SERPINA1, SGPL1, NFKB2, PSORS1C1, NGF, RAB31, NR3C1, POSTN, PLPP1, SLC22A2, ROS1, SELE, S100A12, PTGS2, NPSR1, PYCARD, RTKN2, NAPSA, SGMS2, RASD2

Column: 41927_2025_509_MOESM3_ESM.docx-0-Supplementary_Table_S1_ID_numbers_and_targets_of_all_antibodies_n_380_used_in_this_study_as_well_as_four_controls_13; 41927_2025_509_MOESM4_ESM.docx-0-Unnamed_13
Genes (32): VCAM1, SMPD3, SPTLC3, TBX21, TNFRSF11B, ZNF688, TRIM33, TAS2R38, SOD2, TNNI3, SPARCL1, TTR, TNF, TIMP1, TNFSF10, SPP1, SPHK2, TAS2R14, TGFB1, TLR2, SMPD2, TGFB3, TSLP, TAS2R10, TAS2R3, TNFRSF11A, SPHK1, UGCG, SPRR3, TRAF3IP2, SMPD1, UGT8
